Paper: PMC11177810
Gene lists read by software from the paper's tables and supplementary files (Rummagene). Names were converted to human gene symbols, whatever the organism studied; row order is not kept.

Column: jw9-10-e158.nxml-Table_3-Gene
Genes (9): NCSTN NOD2 POFUT1 NLRC4 PSENEN GJB2 PSTPIP1 MEFV OTULIN
